Gene lists read by software from the paper's tables and supplementary files (Rummagene). Names were converted to human gene symbols, whatever the organism studied; row order is not kept.

Genes (5): MTHFR, SCFD1, HFE, LOXHD1, ACADL
Column: main.nxml-Table_2-Gene

Paper: PMC11704621
